Source: Rummagene, which extracts columns of genes from supplementary tables. Genes are given as human symbols even where the study used another organism, and not in the table's order.

Genes (26): HNRNPUL1, CCDC47, SMCHD1, FUS, MECR, EPDR1, ADAR, TPR, TMEM106B, ATP7A, EPB41L1, SRSF2, KPNA4, GPD2, SHROOM2, KPNA3, TRIM21, GMPS, TRMT61A, ABLIM1, MRTO4, NXF1, ANP32A, SNTG1, LGALS3BP, ALDH18A1
Column: pbio.3001934.s007.xlsx-d-Gene_name

Genes (24): HSPA8, SNTG1, TCP1, KPNA3, KPNA4, MECR, HNRNPUL1, GMPS, HSP90AA1, POLR2B, CCT4, EWSR1, PBRM1, CCT5, LGALS3BP, NME3, ANP32E, KPNA1, FUS, ANP32B, KPNA6, CCT2, ANP32A, FSIP2
Column: pbio.3001934.s007.xlsx-e-HGNC

Genes (302): ATG16L1, DNAJA4, FLNC, DCLRE1C, STK24, H2AZ1, VPS25, COPS6, RPS27A, PPWD1, PCNA, DDX24, COPE, UBE2D1, SRRM2, PPIL3, TLR10, PALMD, TRIM28, PLAC1, TIMM13, EPB41L1, DNMT1, ATP6AP1, FAS, DTNA, RPS15A, RARA, SEH1L, COPB1, SNUPN, HLA-B, SDC2, PSMD12, NUP37, PSMB9, HDAC1, EIF4H, WARS1, GINS4, KPNA4, MZT2B, ATP5F1B, RAE1, RTRAF, IKBKB, TRAF6, PPP2R2C, NCOR2, ATP6V1B2, G3BP1, TRIM25, SAFB, MZT2A, GLRX, H4C2, HNRNPH1, COPS3, EFTUD2, HLA-A, RPN1, DEF6, GPD2, VEGFB, ADAR, SMC2, CCDC47, SNRPA1, IMPDH2, SNRNP70, SNRPD1, GINS2, SNAP23, USP42, NDC1, COX4I1, TP53, UBE2I, KPNA3, PSMG1, MT-CO2, DBT, HSPD1, TBP, ZNF526, SNRPC, CCT3, IL1RAP, TARBP2, BUB3, CIRBP, GLOD4, ICAM1, SSR1, PRPF8, RAB6B, RAB7A, RAB11B, SF3A1, AGAP2, CCT7, RBM34, TUBGCP2, RPS7, LEPR, SMARCA5, MINK1, ANAPC2, PSMD11, PLXNB2, NCOA1, ERLIN2, ANAPC4, NDUFB7, TRRAP, SRP54, HNRNPM, LGALS9, UBQLN4, KPNB1, ACIN1, PLAU, SNRPD2, SNRPF, PSMA1, RPS8, NIF3L1, CCS, VPS72, RPS5, STK3, NUP98, SAR1A, NXF1, ITGA5, GMPS, NCBP1, IRAK1, CTNNBL1, NUP214, IGLL1, ING3, GAK, SRSF9, HNRNPD, RXRA, SLU7, ANXA11, PRKAG2, TCEAL1, NIFK, TSG101, SF3B2, TRMT61A, ARCN1, ATP6V0D1, SMCHD1, IL31RA, SNRPB, SRSF2, DGKZ, IPO8, IGLL5, ATP5PB, MAPK14, SART1, RUVBL1, NCOR1, HSP90AA1, RNF4, IL1RN, ANP32A, FOXR2, C12orf57, IRF3, LGALS3BP, EIF2S1, RIOK2, PPARA, JUN, STING1, COPZ1, HECTD1, NDUFB8, APP, NCBP2, TRMT6, CLU, PSMD1, BUB1B, FUS, DMAP1, GOSR1, SNRPD3, DDX1, RSL1D1, UBE2V2, ATP7A, RPS11, SAFB2, RAB1B, BCAS2, PTMA, TACC1, STX5, PQBP1, PPA2, ADRB2, CHMP6, NUP88, RPL31, NDUFB9, TNPO1, KPNA2, ITGA2B, COPA, ATP6AP2, DCLK2, RBM4, SNRPE, AHCY, CSNK1A1, CDC20, ITGB1, TPR, EWSR1, DCP2, STX10, DMD, PSMB6, FADD, NOP2, NUP153, ATP5F1C, VPS36, GTF2E2, YTHDF2, CHD5, SF3A2, STX4, SUMO2, SIGLEC9, HSPA8, ANAPC7, POLD3, NONO, MPP4, IL4, SND1, HNRNPUL1, U2AF1, MTA1, FCGR2A, ATOX1, BABAM1, NUP205, MECR, C9orf78, NUP107, STX6, SNTG1, PSAP, SHROOM2, ROCK1, RAB8B, ALDH18A1, U2AF2, MRTO4, MYH8, PTBP1, SF3B3, CCT2, USP7, SNX6, SSR4, PRCC, PSMC1, MAPK8, PSMC6, TRIM21, GNL3L, POLA1, TRAP1, PRIM1, EDC3, NUP43, COPB2, RAVER1, CCT6B, B2M, ARNT, CD209, CD8B, XPO1, DDX17, SNRPG, AHCYL1, ZFAND6, PSMB7, TBL3, FTSJ3, SF3B1
Column: pbio.3001934.s008.xlsx-a-HGNC
Caption: Figs 1D and S1B and **S2A and S2B Table**  Statistical support for minimum-cost flow networks.Influenza networks were used to interrogate PB2 interactors (tabs a and b) or proteins with known interactors important for IAV replication (PKR, RIG-I, CRM1, NXF1, EXOSC3, and UBR4; tabs c and d). PB2 interactors formed 12 distinct modules, each enriched for different cellular processes (tabs e and f).(XLSX)  Click here for additional data file

Genes (309): PRCC, SAFB, SNAP23, ITGA2B, GPD2, CD8B, SEH1L, PSMB7, ADAR, NUP107, SNRPF, SSR1, RPS15A, TRIM25, CHMP6, SF3A2, RAB7A, COPB2, MZT2A, PSMB9, USP7, SLU7, PSAP, DTNA, H2AZ1, UBQLN4, GMPS, ACIN1, TRMT61A, EIF2S1, NIF3L1, AQR, UBE2I, NUP85, SNTG1, ANAPC2, C12orf57, NDUFB7, ROCK1, DCLRE1C, MAPK8, RXRA, ATP6V0D1, DNAJA4, HNRNPD, HNRNPUL1, ATP5PB, NUP98, HNRNPM, NCBP2, SUMO2, COX4I1, STX10, SNRPD1, PLAC1, NDC1, RPL19, RAB6B, IGLL1, SDC2, NUP205, SRRM2, ARNT, BABAM1, PLAU, TIMM13, ATG16L1, SHROOM2, NXF1, MTA1, TBL3, TNPO1, HSPD1, GNL3L, BCAS2, FLNC, SRSF9, SRSF2, RARA, PSMC1, TRIM21, POLD3, CCDC47, MYH8, NDUFB8, RNF4, CCT2, NUP37, DBT, NCOA1, COPZ1, U2AF1, RBM34, ATP5F1B, EPB41L1, STK24, TACC1, NOP2, PSMD1, RBBP4, AHCYL1, VPS72, COPA, TARBP2, PPA2, XPO1, DGKZ, WARS1, COPE, SMARCA5, HSP90AA1, PPWD1, MECR, RPL31, GTPBP4, CHD5, RPS8, FTSJ3, RSL1D1, TUBGCP2, TPR, DMAP1, CDC16, PSMB6, VPS25, FAU, BUB1B, SNRPG, MPP4, KPNA3, CCS, CCT6B, NCOR1, ING3, IL1RAP, TBP, TRIM28, ZFAND6, SF3B2, RAB11B, FOXR2, RAB8B, SNRPE, NCBP1, KPNA4, SNRNP70, CDC20, B2M, IZUMO4, HLA-B, EDC3, GLOD4, C9orf78, STING1, PRKAG2, TP53, CIRBP, VPS36, TCEAL1, PALMD, AGAP2, TRMT6, POLA1, TRAP1, HLA-A, NCOR2, IRAK1, IPO8, SNRPC, PSMC6, ATP6AP2, ITGA5, COPS6, GTF2E2, SNRPA1, IL4, PPIL3, NONO, APP, SNRPD2, U2AF2, LEPR, PRPF8, TUSC2, GAK, ANAPC7, ITGB1, USP42, SMC2, IMPDH2, NUP88, SNRPD3, IGLL5, IKBKB, SF3B1, GLRX, EIF4H, PPARA, EWSR1, IRF3, PTMA, ANXA11, MRTO4, GOSR1, RUVBL1, PQBP1, RAE1, PSMD11, SAFB2, PHB2, PTBP1, CLU, SMCHD1, MAPK14, CTNNBL1, CD209, PSMA1, MT-CO2, DCP2, G3BP1, HECTD1, MINK1, COPS3, RPS4X, ERLIN2, SNUPN, SNX6, SSR4, RTRAF, UBE2D1, CSNK1A1, PRIM1, IL1RN, RIOK2, NIFK, SNRPB, NUP214, GINS2, COPB1, ICAM1, CCT7, INSR, SF3B3, RPN1, FADD, RPS6, RPS27A, NUP43, NDUFB9, ZNF526, IL31RA, DEF6, PPP2R2C, MZT2B, LGALS3BP, DNMT1, STX5, KPNB1, ATP7A, PSMD12, FCGR2A, RPS5, RAB1B, SND1, ARCN1, STK3, PCNA, UBE2V2, TLR10, GINS4, TSG101, ALDH18A1, FUS, STX6, SRP54, ANP32A, SIGLEC9, DDX17, ATP6AP1, STX4, PSMG1, H4C2, DCLK2, SNRNP200, NOC2L, RBM4, ATOX1, ADRB2, CCT3, FAS, SAR1A, DMD, LGALS9, AHCY, SF3A1, TRRAP, NUP153, VEGFB, DDX1, EFTUD2, ATP6V1B2, BUB3, TRAF6, JUN, KPNA2, IRS2, PLXNB2, RAVER1, ATP5F1C
Column: pbio.3001934.s008.xlsx-b-HGNC

Genes (264): IKBKB, EFTUD2, RIPK2, UBE4B, FHOD1, RRP1B, PSMC6, RPS14, EXOSC6, PGD, NUP98, ZYX, TUBA4A, CKS1B, IPO5, RPS15A, CFLAR, USP15, SUMO3, XAB2, H2AZ2, TP53, TNFRSF1A, UBE2C, ANAPC7, PITPNB, IFNAR1, TGS1, FLOT2, SART1, CRNKL1, TARBP2, ERLIN2, PSMA1, KPNA5, MAVS, LMNA, RPS3, CEBPD, UBC, IBTK, PSMD11, DHX8, PSMC5, STAT1, XIAP, CDKN1B, CASP8, UBQLN4, PRPF31, CSE1L, SNRNP70, SF3B3, NUP35, U2AF1, UBE2E1, TBP, LTA, RELA, UCHL3, FADD, LSM2, EIF2S1, BCAS2, SF3B1, PSMD4, AHCYL1, VPS33A, PEX14, CWC22, MAP2K1, RPS5, SF3B2, FLNC, UBL5, IZUMO4, RPS10, VPS26A, EXOSC4, PSMA2, CHUK, FSCN1, ANAPC2, ATG5, NLRC4, RPS20, TNPO3, NUP153, RAVER1, PCK2, SUMO2, STRADA, KPNB1, NXF1, IRF3, PSMD2, RIGI, PRKCD, PSMC1, BRAF, MAP2K3, RPS8, SNRPB, XPO1, LASP1, IGF2BP2, NUP214, RPS24, G3BP1, USP6, EEF1A1, PMPCA, TSR1, UBXN1, TIA1, TYK2, ATP6V1C2, HSPD1, SNRPG, CASP3, NUP205, RBCK1, SAE1, UBE2D2, HSP90AA1, PRPF4, TRIM14, CALCOCO2, EXOSC5, VPS16, NFKBIA, UBR1, TUBB, PSMB6, HSPA1L, FUS, SNRPF, OTUB1, MAP3K7, FOS, GTF2E2, VIM, NCBP2, TNPO1, SNRNP200, EPRS1, GOLGB1, IRAK1, NUP85, TRAF6, NUP62, RIOK2, SNRPD2, RBM7, CYLD, PRKCA, NXT2, ZFYVE19, CSNK1E, PRKRA, UBR4, RPL35, IFIT3, PRKACA, EIF2AK2, NUTF2, RPS11, PSMD12, ESYT1, COL23A1, FANCC, TXNL4A, RUVBL1, GFUS, SNRPD1, RPS12, SF3A1, ATP6V1B2, EXOSC8, PNPT1, ATG16L1, PKIA, NFKB1, UBE2L3, CAD, STAU1, SON, TBL3, NDC1, SF3A3, RAI1, KCTD13, SEH1L, RTRAF, DHX30, UBE2V2, RPS27A, IL1RAP, RPS6KA2, TDG, MAP2K7, MAT2A, S100A6, RPL13A, EXOSC3, PRKDC, MAT2B, CDK1, RPS18, PRPF8, RAX, PSMA3, DHX58, SNRPC, NUP133, CST9, RPL18A, USPL1, PRIM1, MAP2K6, UPF3A, USP9X, SNRPD3, RPS16, NXF3, SNRPE, SUMO1, SNUPN, TOP2A, HECTD1, TUFM, CDK2, TCF20, RPL31, PRKCB, TRIM25, IK, G6PD, APC, LRRC49, PSMD1, IL1RN, NUP107, AXIN1, UBE2I, RBM4, BUB1B, CDC20, SNRPA1, POLA1, EXOSC7, RPS4X, UBE2A, KIF17, FYTTD1, NUP88, TBK1, KHSRP, TICAM1, TNF, ATP6V1F, NCBP1, GRP, RAB5A
Column: pbio.3001934.s008.xlsx-c-HGNC

Genes (263): TRIM25, HSP90AA1, UBE2D2, UBR1, NUP133, RAB5A, GFUS, TCF20, CDK1, PSMC5, TNPO1, SF3A1, USPL1, S100A6, PSMA6, TBP, LTA, BUB1B, G6PD, EXOSC6, RAVER1, UCHL3, HECTD1, NUP98, NXF3, EPRS1, PRKCA, GTF2E2, CSNK1E, SUMO1, MAT2A, IRF3, TUBA4A, STAT1, VPS16, PSMD4, POLA1, FSCN1, PKIA, FLNC, RAI1, RPL35, XAB2, TBK1, TNF, RPS5, CYLD, IL1RAP, MAP2K6, RPL18A, UBE2E1, FHOD1, SNRPD1, SF3A2, PRKRA, RBM7, RPS27A, ERLIN2, RTRAF, MAT2B, SNRPD2, UBE2V2, RRP1B, TNPO3, SF3B2, NUP62, NUP85, SNRPE, UBE2L3, EEF1A1, TICAM1, CASP3, CASP8, TARBP2, CKS1B, H2AZ2, COL23A1, KHSRP, ATG16L1, FOS, NUP35, TXNL4A, ATF2, RPS6KA2, SNRPB, APC, NUP107, AHR, PRPF8, STAU1, UBE4B, NDC1, PSMA3, UBL5, MAVS, ZYX, PMPCA, HSPD1, EIF2S1, CSE1L, VPS33A, NFKBIA, TP53, CALCOCO2, UBXN1, CWC22, NFKB1, RPS4X, LRRC49, IFNAR1, DHX30, SNRNP70, ESYT1, PSMC6, PSMD11, BCAS2, RIPK2, IGF2BP2, UBC, GRP, TNFRSF1A, SNRNP200, ANAPC7, RIGI, SF3A3, USP15, CRNKL1, TUBB, RPS12, MAP2K3, EFTUD2, PEX14, SUMO3, PRKCB, RPS15A, EXOSC8, SNRPF, NUP88, KCTD13, RPS18, MAP3K7, CEBPD, EXOSC5, CST9, SUMO2, IBTK, CHUK, SNRPC, ATP6V1F, PRPF4, UBE2I, UBQLN4, SNRPD3, RBM4, NUP153, FANCC, SART1, RPS3, SEH1L, EXOSC3, SNUPN, TGS1, HSPA1L, NCBP1, SNRPG, RPS16, LMNA, SNRPA1, NUP205, DHX58, RPS10, CFLAR, RPS20, PRKACA, UBR4, CDKN1B, SF3B3, PRKDC, EXOSC4, ATG5, UPF3A, FADD, RAX, SON, TDG, FUS, RPL31, CDC20, PITPNB, NUP214, RPS8, PSMB6, IK, AXIN1, OTUB1, USP6, LSM2, PGD, TYK2, RBCK1, DHX8, PSMD1, LASP1, PRIM1, BRAF, IL1RN, XIAP, RPS14, RPL13A, KPNA5, NUTF2, PCK2, VPS26A, U2AF1, IKBKB, TUFM, TBL3, PRKCD, PSMA2, MAP2K1, UBE2A, CDK2, NCBP2, RPS11, TIA1, NXT2, TRAF6, PSMD12, ANAPC2, IZUMO4, IPO5, PNPT1, FLOT2, CLU, GOLGB1, VIM, ATP6V1B2, FYTTD1, SRRM2, KPNB1, PSMC1, RIOK2, G3BP1, NLRC4, IRAK1, RELA, RUVBL1, PSMA1, CAD, NXF1, UBE2C, RPS24, PRPF31, USP9X, TRIM14, IFIT3, SF3B1, EIF2AK2, ATP6V1C2, XPO1, SAE1, MAP2K7, PSMD2
Column: pbio.3001934.s008.xlsx-d-HGNC

Genes (12): NDC1, EIF4H, ARCN1, IKBKB, GOSR1, DMAP1, DDX1, ADAR, COPS3, BCAS2, ATP5F1B, ADRB2
Column: pbio.3001934.s008.xlsx-e-Members_HGNC

Genes (12): IL1RAP, ITGA5, EDC3, ING3, CIRBP, ATP5F1C, ATG16L1, SNAP23, NUP107, COPS6, AHCY, APP
Column: pbio.3001934.s008.xlsx-e-Unnamed_5

Genes (12): RUVBL1, BABAM1, ARNT, PSMB6, IL1RN, EIF2S1, STX10, BUB1B, CTNNBL1, JUN, NUP153, ATP5PB
Column: pbio.3001934.s008.xlsx-e-Unnamed_6

Genes (12): MT-CO2, PSMB7, NUP214, STX4, CCT2, ATP6AP1, IRAK1, FTSJ3, NUP205, EFTUD2, TRRAP, DCLRE1C
Column: pbio.3001934.s008.xlsx-e-Unnamed_7

Genes (11): PSMB9, CCT3, DDX17, TRAF6, GNL3L, STX5, NUP37, PSMC1, FUS, COX4I1, ATP6AP2
Column: pbio.3001934.s008.xlsx-e-Unnamed_8

Genes (10): ATP6V1B2, STX6, NDUFB7, PSMC6, RTRAF, CCT7, HNRNPD, DNMT1, NUP43, MRTO4
Column: pbio.3001934.s008.xlsx-e-Unnamed_9

Genes (9): PSMD1, NUP88, TP53, CLU, GMPS, HNRNPH1, CD8B, NDUFB8, NOP2
Column: pbio.3001934.s008.xlsx-e-Unnamed_10

Genes (8): CHMP6, COPA, NUP98, PSMD11, HNRNPM, TRIM25, HNRNPUL1, RPS5
Column: pbio.3001934.s008.xlsx-e-Unnamed_11

Genes (8): TSG101, HSPA8, IMPDH2, FADD, RPS8, PSMD12, SEH1L, COPB1
Column: pbio.3001934.s008.xlsx-e-Unnamed_12

Genes (8): PCNA, TPR, SDC2, MAPK14, RSL1D1, XPO1, FAS, COPB2
Column: pbio.3001934.s008.xlsx-e-Unnamed_13

Genes (6): PQBP1, COPZ1, U2AF1, SF3B1, FCGR2A, POLD3
Column: pbio.3001934.s008.xlsx-e-Unnamed_14

Genes (6): TBL3, PRCC, IPO8, PRKAG2, U2AF2, HLA-A
Column: pbio.3001934.s008.xlsx-e-Unnamed_15

Genes (12): NDC1, ADRB2, NCOR1, ATP5F1B, ADAR, DMAP1, AQR, EIF4H, COPS3, ARCN1, GOSR1, DDX1
Column: pbio.3001934.s008.xlsx-f-Members_HGNC

Genes (12): APP, NUP107, PPARA, AHCY, EDC3, SNAP23, BCAS2, ITGA5, COPS6, ING3, ATG16L1, ATP5F1C
Column: pbio.3001934.s008.xlsx-f-Unnamed_5

Genes (11): JUN, RUVBL1, BABAM1, CIRBP, PSMB6, ATP5PB, NUP153, BUB1B, EIF2S1, STX10, ARNT
Column: pbio.3001934.s008.xlsx-f-Unnamed_6

Genes (11): ATP6V1B2, TRRAP, PSMB7, NUP205, STX4, DCLRE1C, CTNNBL1, NUP214, FTSJ3, CCT2, MT-CO2
Column: pbio.3001934.s008.xlsx-f-Unnamed_7

Genes (10): GNL3L, CCT3, PSMB9, B2M, STX5, DDX17, COX4I1, EFTUD2, NUP37, PSMC1
Column: pbio.3001934.s008.xlsx-f-Unnamed_8

Genes (10): RTRAF, NDUFB7, GTPBP4, CD8B, NUP43, FUS, CCT7, DNMT1, STX6, PSMC6
Column: pbio.3001934.s008.xlsx-f-Unnamed_9

Genes (9): MRTO4, CLU, NUP85, HNRNPD, ERLIN2, NDUFB8, TP53, CHMP6, PSMD1
Column: pbio.3001934.s008.xlsx-f-Unnamed_10

Genes (8): TRIM25, FADD, GMPS, PSMD11, NOC2L, NUP88, HNRNPUL1, COPA
Column: pbio.3001934.s008.xlsx-f-Unnamed_11

Genes (8): TSG101, FAS, COPB1, PSMD12, NUP98, HNRNPM, NOP2, MAPK14
Column: pbio.3001934.s008.xlsx-f-Unnamed_12

Genes (8): PQBP1, SEH1L, XPO1, IMPDH2, FCGR2A, COPB2, RPS5, SDC2
Column: pbio.3001934.s008.xlsx-f-Unnamed_13

Genes (6): TPR, PCNA, COPZ1, RPS6, HLA-A, PRCC
Column: pbio.3001934.s008.xlsx-f-Unnamed_14

Genes (6): RPS8, IPO8, POLD3, HLA-B, PTBP1, U2AF1
Column: pbio.3001934.s008.xlsx-f-Unnamed_15

Genes (6): ITGB1, ICAM1, U2AF2, RSL1D1, PRKAG2, RBM4
Column: pbio.3001934.s008.xlsx-f-Unnamed_16

Genes (5): PRPF8, SF3B1, KPNA2, SAFB, IGLL1
Column: pbio.3001934.s008.xlsx-f-Unnamed_17

Genes (5): TBL3, KPNA3, IGLL5, RPS27A, SAFB2
Column: pbio.3001934.s008.xlsx-f-Unnamed_18

Paper: PMC9815647 (part 2 of 2)
